Paper: PMC8263249
Source: Rummagene, which extracts columns of genes from supplementary tables. Genes are given as human symbols even where the study used another organism, and not in the table's order.

Column: BMRI2021-6618834.nxml--GSE70362
Caption: Lan et al. considered that the discs in scoliosis were not strictly normal discs [**2**]  Top 20 upregulated and downregulated differentially expressed mRNAsDEGHIST1H2AEScgb2a2Mt1mFOXQ1MT1GSCGB1D2HOPXKRT19SDR16C5IBSP
Genes (10): CCND1, COL10A1, EMILIN1, GDF15, IGFBP3, LMO2, NPTX2, SMIM3, TFPI, TNFAIP6

Column: BMRI2021-6618834.nxml--Unnamed_3
Genes (8): FOXQ1, H2AC8, HOPX, IBSP, KRT19, MT1G, SCGB1D2, SDR16C5
